Paper: PMC13519146
Gene lists read by software from the paper's tables and supplementary files (Rummagene). Names were converted to human gene symbols, whatever the organism studied; row order is not kept.

Column: v1.xml-Table_3-Target
Genes (7): CD19 CD22 CD33 ERBB2 MET TNFRSF17 TNFRSF8
